Paper: PMC7970823
Gene lists read by software from the paper's tables and supplementary files (Rummagene). Names were converted to human gene symbols, whatever the organism studied; row order is not kept.

Column: 705_2021_4985_MOESM2_ESM.docx-0-Anticodon
Caption: Supplementary file2 (DOCX 18 KB)
Genes (14): GGT1, GAA, GLYAT, ITGA2B, TGM2, MPG, ATM, CAT, PCYT1A, FBN2, TBX1, SFXN1, GCA, QPCT
